Gene lists read by software from the paper's tables and supplementary files (Rummagene). Names were converted to human gene symbols, whatever the organism studied; row order is not kept.

Genes (12): PPT1 DNAJC5 CLN3 CTSF CLN8 CLN5 MFSD8 GRN ATP13A2 TPP1 CLN6 CTSD
Column: v1.xml-Table_3-Unnamed_0

Genes (10): CLN5 ATP13A2 CTSF PPT1 MFSD8 CLN6 CLN8 GRN TPP1 CTSD
Column: v1.xml-Table_4-Unnamed_0

Genes (7): TPP1 PPT1 CLN8 CLN5 MFSD8 CLN6 CLN3
Column: v1.xml-Table_5-Unnamed_0

Paper: PMC5505770
